Paper: PMC9894979
Gene lists read by software from the paper's tables and supplementary files (Rummagene). Names were converted to human gene symbols, whatever the organism studied; row order is not kept.

Column: 18_2023_4702_MOESM2_ESM.xlsx-Table_S2-Table_S2_Summary_of_maker_genes_for_global_clustering
Caption: Supplementary file2 (XLSX 417 KB)
Genes (942): RASSF5, AQP1, TPM1, ECE1, SMIM14, KRT19, ITGB4, SAMSN1, ELK3, CSRP1, NSMCE3, G0S2, CRYAB, LAMB1, INSR, CD52, SEMA3F, PODXL, EFNB2, DYSF, GZMK, SRGN, BTG1, CD72, ADAM28, EMP3, C1QC, SPTBN1, ITGA1, PKIG, SOX18, BMPR2, ENTPD1, ACSL4, VPREB3, AKNA, JAG2, CXCL12, NHERF2, ESAM, ANGPT2, EID1, HLA-B, SYNPO, RORA, RBPMS, FXYD5, LILRB4, LGMN, CLDN3, CD320, MXD1, PCOLCE, TIGIT, CD163, ASPH, NES, MGP, SLCO2A1, FKBP1A, CCL5, FCER2, S100A8, ACAP1, SERPING1, CCR7, MS4A2, TAGLN, RPS15A, H3-3B, HLA-DQA2, TNFSF10, AHR, MT-CO2, APOC1, MYADM, ADAMTS9, SOD2, CAV2, CLU, POU2F2, RASIP1, CALCRL, S100A14, GZMH, CD14, ACKR1, FABP5, CKB, CSTA, CCL4, S100P, LGALS4, THBS2, APOE, IFI30, ACP5, ICAM1, LAPTM4A, CXCL3, NAMPT, MAP3K8, HLA-DMA, SOCS3, HCK, CD69, CD27, CD247, LGALS3BP, CALHM6, SELENOW, CYYR1, RPL23A, DDIT4, LCN2, ID1, SHANK3, DUSP4, CNN3, LEO1, CLDN7, LAMB3, PSCA, FCER1G, COL12A1, LAMA4, MT-ND4L, CDH1, MYCT1, RARRES2, BATF, LAPTM5, MNDA, ATP6V0C, PLCG2, PMP22, ANXA5, RRAD, FOSB, BANK1, CD6, SELENOK, FKBP11, GPRC5A, DCN, NFKBIZ, SNX3, CD24, A2M, PIK3R1, SWAP70, CREM, CLEC11A, SERINC2, LTC4S, SLC26A2, FDX1, TUBA1A, ARHGDIB, MPEG1, FCER1A, KIT, HLA-DRB5, CAPN8, SLC25A37, GIMAP7, C1R, ABCC3, PRCP, KDM6B, FXYD3, TYROBP, SDC4, SAT1, BCAS1, COL1A1, LGALS1, COL17A1, HSPG2, CSF1, C1S, CLDN4, ACTB, CD83, JCHAIN, RPL34, SLC18A2, NFIB, SPATS2L, FOS, SYTL3, CCL3L1, FHL1, PALLD, STAB1, TGFBI, TNFRSF4, CALM1, TCF21, LIF, CD68, UCP2, SQSTM1, SPI1, GJA1, PDE3B, CSF1R, COL15A1, CFLAR, CAVIN1, FABP4, CD9, COL5A2, SEC11C, IGFBP4, IL32, MAOB, ATP6V0B, MTUS1, PTGS2, GYPC, SKAP1, PTPRE, CEBPB, SGK1, JUND, THY1, NPDC1, PERP, LSP1, ITM2A, CD55, SNX2, CKLF, PTMS, TMEM88, CD74, TBC1D10C, CTSW, HDC, FBLN1, BASP1, RCN3, HEG1, CDH11, PPP2R5C, DDX24, RPL9, NQO1, SYAP1, REL, VWF, HLA-DQA1, CLEC4E, CPVL, PILRA, CXCL14, LAMA3, ARHGEF6, TGFB1, HLA-DQB1, HPGD, CD48, CCL3, NDRG1, PLPP1, AIF1, ADAMTS4, ARRB2, RPL21, LAMC2, SOD3, C1orf162, PTPN7, LMO2, C3, PHACTR1, NID1, DSP, MLPH, SPON2, VAMP5, MMP11, LILRB3, RFLNB, CTSZ, IKZF1, CPA3, IGFBP3, SELENOM, NR4A1, CD81, ZEB2, CD34, STOM, ALOX5, LGALS3, JUP, ASAH1, CCDC85B, MYLK, C1QB, RPS8, SMIM22, SELP, C2CD4B, EVA1B, ISG20, NFKBID, SLC11A1, HES4, TIMP2, PPDPF, NRP1, ICOS, SPINK1, RNF149, TCF4, ARL14, AREG, BRI3, PSAP, TNFRSF1B, HYAL2, CSRP2, OLR1, RGS13, COL6A2, ID3, TNFRSF12A, PALM2AKAP2, BIRC3, PLEK, TMEM176A, CNRIP1, DUSP1, COL3A1, ANXA10, EHD4, TMSB4X, RAB31, KRT8, TSPAN8, ETS2, NDUFB9, POSTN, ZNF331, ECSCR, CAVIN2, CD37, COL5A1, G3BP2, HECW2, PECAM1, KRT18, CAPG, NNMT, GATA2, PPP1R15A, MT-ND3, LSR, MYH9, RHOC, FCMR, SPARC, AAK1, CD63, HERPUD1, SMAP2, FBN1, NUPR1, ROBO4, RPL18A, WFDC2, GZMB, ACTA2, CD93, MARCKS, C19orf33, LOXL2, SERPINE1, MT1E, S1PR1, TMEM176B, IFITM3, CORO1A, CLDN18, APP, FAU, SFN, DERL3, APOLD1, FAM177A1, BEX3, CLIC4, TYMP, COX4I2, GBP1, DSG2, ANXA4, EMILIN1, POLR1F, SRP14, C5AR1, PTGS1, LCP1, LRATD2, RNASEK, CFH, SERPINH1, CXCL2, PRSS8, ARMH1, TNFAIP2, COXFA4L2, STK4, TGFB1I1, LEPROTL1, HES1, TMEM54, CLEC2B, KLRB1, NFKBIA, TSC22D3, CCL4L2, IGFBP7, CRIP1, MAPK1, HSPA1A, GPNMB, HLA-DRA, PGC, TATDN1, WWTR1, GPX2, VWA1, ARID5B, GSN, COTL1, CTSS, SARAF, LY96, FILIP1L, PNP, TIE1, ERG, CCL14, IRF8, MGST1, CEACAM6, IL3RA, ANKRD36C, CST7, TMEM204, TMC5, TSC22D1, CD53, RAB27B, ADAM15, NR4A2, TNFRSF10D, GK, ATP6V1F, MGAT1, PTPRC, NCF2, RHEX, DOK2, RAB32, CD96, PCDH17, RGCC, DLL4, GMFG, EMCN, C11orf96, LST1, TREM1, TNFRSF18, TPSD1, CD22, GPR65, PLAUR, STARD10, FN1, ATP13A3, PLXDC1, MET, PLVAP, RPSA, MS4A6A, ZFP36, CD2, PRNP, NFKB1, MEF2C, SERPINB1, LIMD2, TNFRSF13B, S100A9, RBP1, FRZB, LY86, CAV1, P2RY10, ICAM3, TACSTD2, BTK, S100A10, S100A2, DUSP2, LTBP4, APOBEC3G, VILL, CPE, OSM, LITAF, SPINT2, PPP1R2, CXCR4, SLC2A3, CALU, BCL11B, AKR1B10, CEACAM5, OLFML3, CTNNB1, WFDC1, SLC45A3, DCBLD2, DLC1, GPR183, LHFPL6, SERPINF1, BGN, DUSP5, TPM2, SPIB, NABP1, GJA4, CTSL, MUC1, DSTN, BLK, KDR, RBP7, ELL2, RPS25, FSTL1, HTRA1, RDX, GALC, PXDN, COL18A1, CYTIP, GNAI2, LAIR1, GOLM1, PRDX4, FYB1, COL6A1, CD3E, JSRP1, CEBPD, NPC2, CD7, ARL4C, SPRY1, RPS5, CRISPLD2, ZFP36L2, CLEC14A, RAMP2, PLA2G7, CTSE, TNFRSF13C, RPS14, ARHGAP24, SOX17, BCL2A1, CD19, PDCD4, PYCARD, HCST, FTH1, ITGA3, MS4A7, HIF1A, SPINT1, TIMP3, CD8A, NR2F2, NSMCE1, JAM2, SSR4, ADGRL4, IL1RN, MS4A1, COL4A1, NOTCH4, TNFAIP8, PTPRB, MS4A4A, IER3, CCL20, RAI14, CTSH, PLD3, GRB10, RGS3, CTSC, CCDC80, ALOX5AP, RBM38, DAB2, SEPTIN1, PTGDS, RGS2, FPR3, FAM3C, CDC42EP3, PPP1R14A, RPL36AL, LTB, DNAJA1, GGT5, GASK1B, VCAN, LMNA, SMYD3, NCOR2, STK17A, CLEC7A, COXFA4L3, ITGB2, EZR, CFD, ADCY4, TNFRSF17, CA2, HVCN1, VWA5A, EGFL7, NBL1, CHMP1B, CD79A, CXCR6, GZMM, BHLHE40, RRBP1, MFGE8, C1QA, SERPINA3, KYNU, AGR2, MAF, THBS1, IGFBP6, ATP1B1, EREG, PLPP3, RPS27, PLIN2, SLC16A10, HLA-DMB, LDB2, FAM167B, COL14A1, TRAT1, IFITM1, PLCB1, ADRB2, CLEC2D, BMP2K, MFAP4, ADIRF, IFITM2, GNG11, MMP9, GLUL, ADGRF5, PLAC9, PIGR, LAT, PRF1, TUBA4A, ITM2B, TPSB2, APLNR, SELE, PDPN, NR3C1, RUNX3, APBB1IP, TNFAIP3, CSTB, RAC2, CD86, LMCD1, PDGFB, AQP9, BCAM, RGS10, PALMD, SERPINB9, CYP3A5, S100A4, HSPA5, LAG3, RAB13, FLT1, PTPN22, MAL2, SOCS1, GKN1, FOXQ1, FGL2, BEX4, UACA, IVNS1ABP, SDCBP, NTRK1, PDE4B, PLAT, PDLIM3, LIPA, PPIC, S100A11, EGR1, SLPI, GSTP1, ANXA1, MT-ND5, HLA-DPA1, CTSD, ANKRD12, DIPK2B, EPCAM, CCN2, FCGR2A, SLC15A3, BACE2, SPOCK2, MT1G, TPSAB1, ISLR, HMOX1, TENT5C, STK17B, RHOH, CTSK, DPYSL2, SEPTIN11, EMP1, PDGFRA, FPR1, ABL2, ID4, ACVRL1, RGS5, NCF1, LUM, DNAJB1, IL33R, CYBB, RNASE6, PTPRM, TSPAN1, GCSAML, CREG1, GADD45B, ALG13, TGFBR2, CXCL16, COL4A2, GNG7, CXCL8, TFF2, CDC42SE2, FYN, C1orf54, BCL11A, GRN, ARHGAP29, RPS29, CD248, FCGR3A, IL1B, LYZ, NKG7, GZMA, CRIM1, MMP2, ELF3, IL6ST, IGFBP5, IL2RG, LYN, SDS, CD44, MT-CO1, GNG2, HMGA1, ACSL1, SEPTIN6, COX7A1, TM4SF18, CTSB, UBB, PLAAT4, CTHRC1, RAMP3, EEF1B2, PHLDA1, B2M, LIME1, ADAMTS1, SLA, MXRA8, HLA-DPB1, TCEAL9, PLXND1, KRT7, HLA-C, PDGFRB, STX11, FCGRT, RGS1, LILRB2, KRT17, CCN1, SDC2, TNFSF13B, NR4A3, PRG2, ZFYVE16, GEM, ITGAX, TXNDC5, GRINA, MDK, DUSP6, MXRA5, GPR171, RNASE1, TFF1, CCL2, MT-ND1, TM4SF1, LMO4, EFEMP2, COL1A2, RNF130, ECM1, CD3G, THBD, ASPN, ICAM2, MMRN2, SLC44A4, PHGR1, MSN, NFE2L2, MAP1B, DKK3, PDLIM1, GCA, MT-ND2, HLA-DRB1, NCOA7, CD3D, VSIG2, CD79B, MUC5AC, SPARCL1, DOCK9, SH2D2A, CALD1, TAMALIN, MAFB, FTL, PRSS23, XBP1, HPGDS, IFI27, CTLA4, LCP2, CDK2AP1, ETS1, ENG, CYSTM1, DUSP10, HSPB1, LY9, SLC43A2, PNRC1, AEBP1, CAVIN3, PPIF, CDH5, TGM2, STC1, NOTCH3, LCK, MT-ATP8, SRSF7, VIM, YPEL5, GABARAP, COL6A3, EPAS1, S100A6, MRC1, CD59, METRNL, RPS23, FSCN1, MCAM, MZB1, RNF19A, ELF1, MT-ND4, CSF3R, CYGB, TMEM255B, IGSF6, NINJ1, MUCL3, ITGA6, SASH1, CLDN5, IL7R, EVL, SH3BGRL3, ITGA5, TIMP1, JUNB, CST3, SERPINA1, CRIP2, CNOT6L, MYL9

Column: 18_2023_4702_MOESM2_ESM.xlsx-Table_S3-Table_S3_Summary_of_maker_genes_for_epithelial_clustering
Caption: Supplementary file2 (XLSX 417 KB)
Genes (2361): NBDY, PRSS1, GPRC5A, DDX60L, VCAN, SACK1E, SNCG, CLTB, AP1G2, RBIS, SYP, LPIN2, OASL, DHCR24, REEP3, CDKN2B, BICDL1, HMGCS2, PRP4K, DOP1B, MRPL37, HSPB8, ITGB1, VPS72, OSTC, LSM3, COXFA4, SNAI1, SLC44A4, DLL4, PSMD1, SMIM24, CPNE1, SLC36A4, ELOB, TUT4, TMED6, EPPK1, UQCC5, GNG5, CLNS1A, SINHCAF, IL32, VTN, MYO1C, COX17, MST1R, RPS19BP1, MCFD2, LDHA, CXCL5, SPTBN1, FABP2, CYP4F12, SCGN, LIPF, PSMA2, CFDP1, GLCCI1, ATP5MC1, MROH1, ALCAM, SLC26A3, GGCT, PRR13, RPS21, C6orf132, MRPL18, SF3B4, SERINC2, DUOXA2, ARPC5L, ERICH1, CKS1B, PEBP1, SIVA1, VCX, TOMM22, GSTA4, SDCBP2, RPL35, IER2, SELENBP1, AQP3, CDC6, CYB5A, HSP90AA1, MTHFR, POP4, NUCKS1, KIF5C, H2AZ2, MEP1A, SOSTDC1, CNTD1, ARHGAP26, SNRPA1, RRP7A, NUF2, HSPBP1, EXOSC5, LGALS2, GCSH, POLR2I, ST6GALNAC1, RAB11FIP1, UBE2L3, RPL10A, C12orf57, MT-CO1, H2AC6, SELENOF, BEX3, SUPT16H, RACK1, GNL1, SYNGR2, CDA, SCNN1A, MAGEB2, BTF3, BCAP29, CUTA, MSLN, TPM1, CTSF, PHB2, RPL9, ZG16B, PGGHG, MZT2B, PLIN2, CCN1, STAU1, CD151, HLA-B, PHLDA1, ISG20, PFN1, PROC, TMEM63B, PIGT, IMPDH2, KRT17, SPINK4, MYO7B, GPER1, BOLA3, PABPC1, STIM2, SLC29A4, PSMD8, NUDC, PPP1CA, UFC1, CENPM, DYNC1H1, CLDN3, NCAPD2, LRATD2, BEX1, IER3IP1, CCT6A, HSP90AB1, NDUFB10, P4HB, G0S2, ZNF428, GAGE1, PTGER4, HSPD1, ARHGDIG, MICOS10, EEF1A2, PRSS23, MYC, PRDX5, COXFA4L3, SH3RF1, RASD1, LMAN2, PRKX, PLLP, ISG15, APOA1, CDH1, SFN, PGAM1, ITGAV, MAGEA6, NET1, TESC, F11R, HSPA2, BAIAP2L1, ALDOB, PCM1, CCT7, MIB2, ATP5MC3, SRSF4, NOP58, GPI, CMBL, ATAD2, DIO3, PBK, SSR1, SULT1C2, CHD2, RPS15A, PLS3, MAGEA1, S100A6, OXR1, RPL7L1, BAX, TARS1, ABHD16A, CACNA1A, IFRD1, PRR11, MRPL14, MED30, NDUFAB1, MUC2, XPO1, SLC44A2, NCBP2, UBA52, TSC22D1, CHCHD7, GMDS, CHKB, C6orf58, TMEM50A, PAGE5, SEMA3C, TCEAL3, MMP7, GSTP1, RPS24, UTRN, EEIG1, HMOX2, PSMB9, OTUD1, EFCAB14, H2BC18, MRPL57, EIF6, GLRX5, EIF3D, RPL36A, IER3, TGM2, MRPL38, MYOF, LEFTY1, MUC1, CDC42EP1, IRS2, RASA1, PARM1, DLGAP5, EEF1A1, ASRGL1, DPM3, TMEM59, CXCL2, LAMTOR1, PPP1R1B, ATP5F1E, CAMK2N2, SCG5, AKR1B1, LRPAP1, YWHAB, TCEAL4, COX7A2, FSTL3, HNRNPA1, CCNB1, RPS15, TACSTD2, HSH2D, TMEM258, PEG10, TMC4, SAMD9, MIA3, TOMM40, DYNC2I1, SAA1, LGALS9B, RPL14, UBE2T, VILL, PRDX3, NCOR1, HMGN3, ATP8B1, LPCAT4, AFDN, MRPL33, SCG2, BNIP3, PMAIP1, ELP5, CNKSR3, PCLAF, HSBP1, SRP9, OAS1, TTN, PIK3C2G, HNMT, AAK1, TMED2, FLNA, CPLX1, TCEAL8, NRARP, AVPI1, CORO1A, CBR1, SNAP25, KLK8, ATP6V1F, LRRC59, MRPS21, DYNLL1, EIF4G2, GADD45G, NR4A1, TSPYL2, CYP2S1, GABARAPL2, DNAJC12, LYZ, C2CD4B, NDUFC2, CENPX, CCDC174, RPL36AL, PLA2G10, SLC39A4, MX2, MT1E, SNRPD2, SEPHS2, BEX4, LARP6, LGALS1, MRPS9, SLC6A8, PTPRH, RHOB, ITLN1, PGA4, AFF4, GINS2, RPS20, YIF1B, CLEC2B, CD9, NPB, MPDU1, DNAJC19, SLC1A5, CAPN9, BOLA2, PPP1R14A, LAMA3, FXYD3, CAV2, OXCT1, KLK11, RPL10, ANXA6, TCF25, ODC1, TBX3, JUND, SLC7A2, DSP, ERP27, FABP5, CD79A, SIRT7, XRCC5, TMA7, RPS3, PDGFA, CYCS, RPS3A, ANLN, NDUFB2, RPLP2, H3-3A, POLR2J3, SEM1, RPL34, APOA2, AOPEP, LDHB, ANXA11, MRPS7, ANKRD11, RPL18A, UBD, MCM4, NCBP2AS2, C12orf75, PHGDH, INTS6, CCL4, DYNLRB1, COL16A1, SOX4, MT-ND6, EMC10, ASXL1, FOXQ1, ALDH3A2, TAX1BP1, PPIC, ITGA6, VPS13A, COX7B2, GKN1, AKR1C3, PCSK1, MUC20, FAM177B, DST, ERO1B, RAB3IP, RPLP1, PARK7, PIK3R3, MAGEC2, REP15, HLA-DQA2, POLR1D, UCHL1, APOL6, NONO, ZFAND5, CYP2W1, RPS27L, ARPC3, SQSTM1, GLS, RPL13, MLF1, CHIA, VGF, EIF5B, NDUFA10, SMIM22, PPIB, CIRBP, TLE5, EPS8L2, RNF139, SOCS3, YBX3, PSMB3, HMGB3, RPL22L1, SMPD3, PRSS22, CYTH1, ST13, RPS29, DHRS9, PRDX4, RDH13, TNFRSF12A, NEB, COL6A2, TBCA, CTSV, LBR, EGLN3, RPS17, TFPI, KCNQ1, UGCG, IL33R, MALL, COL1A1, SYNGR1, CDC42EP5, RPL37, TSPAN8, HMGN2, TPPP3, ITGA2, DDX3X, MYRF, MT1M, C1QBP, CAPS, GMNN, MYL9, SKA2, FOSB, PDLIM1, LCN2, TUBA4A, TNFAIP2, SRI, RND3, SLC14A1, SEMA3B, UGDH, DDIT4, TULP4, ARHGEF2, STK24, PON2, C19orf33, TRIM31, NDUFB1, IVNS1ABP, FABP1, ECHS1, ATP5F1C, SOX21, FSIP2, FLNB, NDUFB4, HLA-DRA, ITPKC, NFKBIZ, TMEM160, DDIT3, NDUFS5, HHEX, APLP2, FEV, LTBP3, ARL6IP1, LGALS4, PERP, IGFBP4, TPGS2, SNF8, UBE2C, MSN, EIF3L, RPL19, SRRM2, CBX4, PDZK1IP1, ZFP36L1, PTGES, RPL27, PNPLA2, SPCS2, IRF9, FOS, NANS, SLC12A5, KIF9, SLC12A2, RAB27A, ARFGEF3, RPS4X, MSMB, LY6E, PLTP, AKR1C2, NDUFV2, TRMT6, EPN1, COX7C, PDILT, INTS1, TUBB3, TRMT10C, TM4SF1, SDHB, TMED10, ZFP36, PGLS, CALM1, KLHDC8B, ATP1B1, MGST3, PHB1, TMEM63A, CCNL1, ZPR1, NDUFA3, H2BC15, MRPS11, COL6A1, PGC, CEBPG, PFDN6, FER1L6, CFH, IL17RE, HSD17B12, MUC6, ITPR3, SGO2, ETHE1, EMP3, SKP1, CLIC6, CYP2C9, ETS2, UNC5CL, SLC16A3, CBX5, TMSB10, GPX2, EPCAM, FTH1, EIF1, CYP27A1, ANKRD37, PIEZO1, TUBB2B, CNOT7, S100A16, SPINK1, TFF1, PRDX2, SSR4, ELAPOR1, PSENEN, SVIP, MZT2A, FTL, H2AC19, RPL7, CPE, RBM6, ATP5IF1, ACTG1, CTDSP1, ENO1, GAMT, SYT13, TFPI2, MUC16, FRMD6, QPCT, NDUFS2, NELFE, TPX2, H3-3B, NDUFAF8, MIDN, MICALL2, PLAAT3, AKR7A3, HLA-A, BTG2, TMEM141, TMT1A, FKBP11, ARL14, RAP2B, SPCS3, KCNMA1, SLC4A4, SLC25A39, FMN1, CCT4, FOXA2, ACTB, CDCA8, SERF2, ORAI3, DTYMK, HLA-DRB1, EFHD2, PHGR1, SNRPF, ZBTB7C, NDUFA2, GPRC5C, GPX3, NDUFB8, CYP17A1, YWHAQ, AKR1B10, EDN1, CHRM3, RETSAT, PCSK7, TSPAN1, PDK4, TSC22D3, SPCS1, MARCKS, GSTM3, SRGN, ABCC5, FBLN1, GON4L, KLF3, FAM3B, EIF4A3, TYMP, PARP1, NGRN, RASSF6, MT-CYB, OST4, CHGA, ARPC1B, ABHD17C, ERN2, TTR, VAMP2, C3, FCGBP, AGO3, DUT, RRAS, JCHAIN, PCBD1, ATF3, ADH1C, NHP2, ASL, LLGL2, NSMCE2, BST2, SOX9, PYCR1, RNASE4, HERPUD1, ALG5, TUSC3, TGFBI, HES1, PSCA, GNG4, METAP2, RSRP1, VWA5B2, CCT5, RPL32, APCDD1, PRKCD, ZFC3H1, ERBB3, PKDCC, EEF1D, EFNB2, RPS5, MDK, AKIRIN1, STMN1, PCSK1N, SMC1A, NAPRT, PHF19, WWTR1, ALDH3A1, DDOST, TFF3, CES2, CTSC, TXNL4A, SPDEF, SNX5, TRIM44, SERBP1, MT1H, KRTCAP3, DACH1, ANO9, NICOL1, SNX3, LSM8, TSPAN13, DENND11, CASZ1, TUBA1C, CTSL, NTS, CSKMT, CALR, MYDGF, LSM14A, SMC2, CD2AP, CDCA3, MRPS26, DBI, CLIC1, AKAP12, RNASEK, HLA-DMA, NDUFB6, SLC2A1, APOE, ATP1A1, ARHGAP21, B4GALT4, CFL1, SERPINA3, PDIA2, RGS4, SLC25A4, SPTSSB, SLC7A11, YBX1, CTNNA1, MRPL52, UQCR10, CD164, PDXDC1, CRYL1, COX5B, MUC5AC, TSTD1, MRPS23, CLDN4, CAPN5, ANXA10, YTHDF2, TMEM107, FOXP1, CCL15, FA2H, TCEA2, ARHGEF5, EDEM3, HLA-DRB5, RPL24, PLS1, SCIN, H4C8, ACSL5, TUBB, NFKBIA, FUT2, EEF1B2, CTSH, KIF20B, ELMO1, TPM2, LMO7, NQO2, RPL23, PFDN2, NSA2, AKAP17A, SRSF9, CD44, TK1, UQCRFS1, HLA-E, DSC2, CPA2, TDG, CLU, RGS5, GSN, TACC3, VRK1, HNRNPC, KPNB1, ADRM1, BAG3, TCIM, CHCHD2, ASS1, IRF2BP2, STXBP1, UBL5, ABCF1, KRT8, COX5A, MRPL36, CDCA4, RPS27A, EEF1G, SNX9, CCDC71L, PLAUR, DCTN3, H3C10, LRRC8A, S100A11, GPX4, PTTG1IP, TMEM238L, RPS6, SLC4A2, ABHD2, IER5, GLUL, PAQR8, RAB27B, GTF3C6, EID2, TPI1, MLPH, KIF1A, FMC1, TENT5A, UBE2V1, TMC5, LAMB2, CYC1, CRIP2, RPS7, CACYBP, H1-3, MAGEA3, COL11A2, KRT10, COPS9, RPS14, MAGI1, TTYH1, AP2S1, NT5C3B, DNMBP, AP1S3, SLC25A36, SDHC, YY1, SMC4, AMIGO2, CEBPD, MMP14, SLBP, TXNDC17, TOB1, MACROH2A1, CENPE, CDHR5, IGFBP2, CDK1, SCTR, CCT2, CDK5RAP3, TCF7L2, IL2RG, MAPK3, NDFIP1, PDCD5, NETO2, HPCA, TNIP1, COX14, CCDC167, SYTL1, AMD1, KRT19, RHOD, RPS2, LIPH, MED29, HEPH, RDH10, ASAH1, GGH, CENPF, MRPL21, RPL12, SYNJ2, RPS16, DDAH2, TM4SF5, ARGLU1, COL17A1, ARF1, HELLS, LGALS9, AHNAK2, PDLIM5, IGFBP7, NCEH1, PCK1, ANGPT2, SMIM26, CXCL1, SORBS1, TXN, LSM2, CTNNB1, MLF2, ZWINT, ECI2, MT-ND1, AKR1C1, RPL37A, NDRG1, FAM3C, MPC2, SEPTIN7, BEX2, RAD21, CTAG2, TNFRSF11B, CHMP4B, ANKRD12, SPINT2, HDDC3, ERN1, CALM2, MRPL12, ATP5MJ, TATDN1, CENPW, PRDX1, DEK, CLDN15, LSM5, MMP1, GSTO1, PACSIN3, PPP1R1A, RNF128, FAM107B, KTN1, TOMM20, FAM167A, RHOU, AURKAIP1, SUPT5H, CANX, FAU, HNRNPAB, HSPA6, CCNB2, CHURC1, CP, TUFM, H4C16, AQP5, RRBP1, PAK3, ATF4, SNRPD3, EHMT2, TENT5C, ABLIM1, BIRC3, SMPDL3A, DUSP2, UQCRH, ANXA1, APOH, KLF4, RPL28, CELF1, SPATS2L, MRPS10, CYBA, CDKN3, MT-ND3, SWAP70, MAL2, RPS19, CLDN2, SOD1, NHERF2, NDUFB11, CTCF, SMIM14, PAIP2B, GAK, CEACAM5, ANG, COL27A1, DUOX2, PAGE2B, PSMD3, PSMC5, COX6B1, DGAT1, PDCD6IP, PTRHD1, DKK1, GLO1, NUPR1, ERP29, CCNL2, MET, POMP, PSMD4, TMEM176A, VSIG2, SYT5, NME2, CLDN1, ECH1, DEFB1, HMGCS1, CKB, HEBP1, CGA, SLC45A4, STAG2, CD63, PRMT1, C1orf122, XAF1, EIF3E, TYMS, CDK2AP2, STUB1, UBE2S, POLR2A, SELENOM, MYO15B, AGR2, MTUS1, DNAJB6, MIF, EHBP1L1, GPT2, KCNK1, BAIAP2, NR2F6, EGFL7, DDC, CMTM6, ATP6V0B, MRPS18B, CLPTM1L, SSB, F3, IGFBP6, CDKN1A, IFI27L2, F10, FAM133A, TNFSF13, HSPB1, TRAK1, ARPC2, SLC5A3, SF3B5, SCAMP2, MAN1A2, CNIH2, BANF1, LITAF, TMEM167A, PLAU, NEU1, GTSE1, SERP1, IFITM1, IGFBP1, RPL35A, IGFBP5, EMP1, DBNDD2, FLOT1, MYL12A, SLPI, RPL36, QPRT, DAD1, ITPKA, CHGB, CD99, HLA-C, GEM, TRPM4, SSTR1, UQCRQ, DERL2, SRSF2, TCEAL9, PSMA5, PROX1, PDCD2, CDK12, MYCBP, RPL15, ARMC10, SCG3, KLK10, CDC42BPA, ALDH1A1, DNMT1, CAMK2N1, UCHL3, ASIP, MRPS15, CCDC68, SRP14, KIF13B, SNRPB, MIS18BP1, PDLIM4, RAE1, PDE10A, RHOV, ATP5MG, LAMTOR2, CD59, NDUFA13, VEGFB, ARLN, CDKN2A, IFI27, SNRPG, MT-ND2, KCTD12, DNAJA4, PPP1R16A, C11orf58, GAREM1, HSPA1B, MYL6, HAS3, NDUFB3, JUP, ADIRF, FIS1, TMEM176B, CCDC107, MRPL32, GPR155, ASPM, CALML3, INF2, MARCKSL1, CCNA2, FN1, RIPK4, MAFF, SLC40A1, RCN2, NDUFV3, SNRPD1, INSIG1, HSPA5, INPP4B, APP, DCBLD2, FOSL2, IGSF9, DDX27, NKX6-2, TMEM147, MT-ND4L, H1-2, CALML4, KRTCAP2, ZBTB7A, CLTA, C19orf12, B3GALT5, CD81, LMTK3, ARID3A, PLEK2, ITPR2, KLF6, TMEM45B, RPS23, APOC2, RGS2, SAR1B, CD163L1, STRAP, RPL5, RPN1, NLRC5, RAB1B, UPK1B, LIMA1, RPS28, QTRT1, MT1G, RBM47, PML, MRPL46, RPL13A, MRPS12, PSMD11, NXT1, NKX2-2, PSMB1, RPS25, FBXO17, IGFBP3, WFDC2, CAPZB, CKS2, CXCL17, EHBP1, UBALD2, NDUFV1, CYP2C18, SLC2A3, TPH1, RNF213, KCNQ2, SSTR2, FUT8, PPP1R10, AXL, LTF, SH3BGRL3, OBSL1, ZNF217, ORMDL2, MYCN, TIMP2, IL18, RPS12, DEPDC1, LRRC26, FUT9, NFASC, ZFAND2A, IL1RN, RACGAP1, C1orf116, FAM3D, RPL26, RALGPS2, TACC2, MAD2L1, MAP1LC3A, CENPA, MS4A8, SLC25A3, FAM50A, SLIRP, EGR1, CHAC1, CA2, COBLL1, LGALS3, TMBIM1, PRR4, COX16, HSPE1, ATP5F1A, ITGA3, RPN2, ROMO1, GKN2, ARL4C, UFD1, MOGAT3, ATP2A3, OLFM4, DCTPP1, PLXNA2, LSM4, GSDMB, IRF1, KRT15, NECTIN2, PRSS8, GAL, NAXE, CCL4L2, DMKN, PSAT1, SEMA6A, GALNT4, PSME1, ADAM15, STMN3, SEC62, BIRC5, GCHFR, PDIA6, AKAP9, RPL22, RNF5, TFCP2L1, GCNT3, PLEKHB1, CEP55, SLC18A2, IFITM3, CKAP2, DPEP1, RPL11, GPC1, SLC28A2, DDX21, TAPBP, TCP1, SQLE, CST6, HSPA1A, EPHB3, IFI6, TIMP1, TMEM230, GALNT6, SOD2, HNRNPA2B1, NME1, FBXW5, ARHGDIB, TMEM50B, TMEM106B, RPL21, ERRFI1, CAST, B2M, DDX39B, ALYREF, CLDN23, EIF5A, EGR3, ZFP36L2, TLE4, BCL2L12, APOL2, PNKD, NBL1, SERPING1, MAFA, ID1, C6orf141, MAP1B, SAAL1, RABAC1, CRACR2B, CAPN8, HAT1, PRUNE2, SERPINB1, NEUROD1, TMCO1, SELENOW, CXCL16, CD83, ARL6IP4, PA2G4, SLC5A1, TBCB, TMPRSS3, CHMP2A, SYPL1, MGST1, RPL7A, RPL18, AURKA, PRDX6, GARIN5A, FCGRT, TMSB4X, NBPF12, RPL38, GPA33, ASCL2, SUMO2, KAT6B, NAA20, AHNAK, TROAP, KIF2C, ERH, ACTR3, RIOK3, MYADM, ANO7, HES4, TCTA, DNM2, KRT7, B3GNT6, CENPU, NDUFA1, TOP1, TXNIP, DYRK1A, DHFR, PPA1, ENC1, CADPS, S100A13, GSTA1, SF3B6, TSC2, CA9, HPRT1, SFTA2, SON, MYG1, FBL, RAD51AP1, RAB5IF, UBC, ETFB, CHST8, SCNN1B, GOLGB1, HLA-F, TM4SF20, PRKDC, ATF6B, MT-CO2, CRYBA2, ITGB4, CNPY2, NPC2, MRPL11, CDKN1C, SNRPE, NEK2, JAG1, ARSA, STEAP1, NRP2, APRT, HMGA2, PLAC8, APLP1, GDI1, LSAMP, SPIRE2, MRPL20, TAGLN2, NR2F2, WDR74, C1QL1, ID3, MX1, RPL3, MRS2, RPS8, OS9, PYCARD, SHOX2, ADAM28, HLA-DPB1, LMNA, PGA5, PALLD, CCDC88A, SNRPB2, C2CD4A, BUD23, TFPT, RANBP1, PTPRN, RHOC, SHROOM3, SAMD12, CTSD, AZGP1, CD82, CISD3, RTN4, CBLIF, PSMA7, AGT, MCL1, SEC61G, PRRC2A, RPS13, CITED4, ASCC2, GNG11, SNRPC, ATP4B, H2AZ1, TAPBPL, RPL27A, ANP32E, TUBB2A, MUCL3, HIGD2A, BID, PHLDA2, CSTB, AOC1, HMMR, ZBTB7B, SAT1, PSMB10, CHD7, DNAJB1, GUCA2A, KHDC4, PSAPL1, VDAC2, PFKL, TRMT112, VEGFA, MTCH1, GTF3A, SERPINE1, CDK4, CNBD2, OXT, UBE2D2, FKBP1A, MKI67, RAB10, GPATCH4, ARHGEF16, MAFB, NHERF1, IRX2, AKAP13, TAF11, CCDC80, CAPRIN2, RBM3, AHI1, NME3, MSI2, CEP89, HPGD, PPIH, MYO5C, CALD1, GALNT5, SLC38A2, CXCR4, MACC1, DHPS, PLXNA1, AGR3, ZBTB43, TCIRG1, PGK1, SLC39A11, INTS10, ATP5PB, BCL2L1, SORD, CFB, CCDC85B, REG1A, SFRP5, ATP5PD, VDAC1, DDX5, VNN1, IMP4, FBXO25, GAGE2A, RBBP4, WARS1, SPTSSA, GALNT7, KCNE2, BPIFB2, BIRC2, GDF15, TPT1, MEST, ZDHHC2, CD55, URI1, UBA7, SPATA20, HP1BP3, HLA-DQB1, MUC12, NOXA1, DRAP1, ATP4A, SLC60A1, COTL1, SLC67A1, RAB3C, ARF5, UBL3, NDUFA6, CISD1, RPS10, CMTM7, H2AJ, PSMB2, DPYSL3, LAMC2, ECHDC2, CTSE, DDX17, CDK2AP1, MAP4K4, MAST2, PLPP5, GABARAP, SUCLG1, GHITM, CD24, ATP6AP1, PSMC1, REG4, SULT1B1, TES, PLP2, PLA2G2A, LAD1, PTMA, CSNK2B, MAT2A, CNIH4, PAXBP1, PIGR, ACHE, CXCL8, NDUFA12, HMGA1, PFDN4, SRM, CALB2, PLXNB1, TOP2A, TNNT1, H1-10, CETN2, SHROOM1, RNASE1, NASP, SLC44A1, UQCR11, RASSF7, POLR2L, PLK2, SLC35B1, LSR, PLCG2, CDC20, HMGN1, TM4SF4, PGA3, MDH2, HIF1A, CIB1, CEBPB, CHCHD10, HMGB2, OCIAD2, NT5E, SLC38A1, GAS6, MUC17, MLXIP, EIF3K, SEMA3A, TMPRSS2, NUSAP1, XYLT2, GSDMD, CTNND1, ANP32B, VCX3A, ABHD11, PLAAT4, LGALS3BP, HLA-DPA1, MRPS35, ECT2, THOC2, LAMTOR5, AREG, DIAPH2, MIMS2, SLC39A10, TCN1, BRD2, FOLR1, TOMM5, LY6K, PKM, S100A2, H2AX, CEACAM1, DEFA6, SET, ILF2, HMOX1, HKDC1, CTSS, ATP5PO, CACNA1D, RUVBL1, SMARCA5, PCNA, DNAJC3, SDC4, MROH8, MIEN1, CARHSP1, TCEAL2, NQO1, RIMBP2, SLC25A6, TMPRSS4, BCAS1, SERPINB5, GAPDH, PLIN3, TCEA1, CCL20, CCT3, PRAME, LGALS9C, RPL6, RPL31, CST1, ELF3, SDC1, MRPL51, MYL12B, HEBP2, SELENOP, TSPAN3, SYNE2, NUDT19, FBLIM1, LRRFIP1, MUC5B, NDUFB9, ZNF331, TOMM7, AMBP, TNFSF10, POLR2F, CTSZ, UQCRB, CAPN2, MUC13, RAN, AURKB, TMEM238, MBOAT2, CCSER2, FADS3, DCDC2, H3C2, PFDN5, TRNP1, AMN, LIMD2, NAPA, NDUFS4, DLL3, INSIG2, NPW, APOL1, COMMD6, ATP5MC2, PPP1R15A, PROM1, ABCC3, GNAS, MAGEA4, RRM2, PEPD, DEFA5, LFNG, CDC42, SYT8, UQCC2, ANXA5, C2, ATP5F1D, ANPEP, VCX3B, SUPT4H1, XRN2, AFMID, RPL8, SUB1, ATP6V1B2, ARHGAP12, MRPS24, NPM1, IFT57, WFDC3, EXT1, OSBPL7, STARD10, CYP3A5, JPT1, MAGEA12, KDELR1, FXYD2, SPINT1, OPTN, MED10, COX4I1, DMBT1, RPS27, SLC5A5, IGBP1, PPIF, STAT1, TINAGL1, TPD52, SCP2, HSP90B1, NT5DC2, SPTAN1, DNAJC2, CDK6, NEDD8, NPDC1, MYO1B, NDUFS8, DALRD3, TUBB4B, SERPINB6, CHCHD3, EIF2S2, FSCN1, KIF14, S100P, LEPR, RPS26, GOLM1, MEPCE, SLC18A1, RPSA, JUNB, ATP5ME, ACSM3, COX7B, RPLP0, PRC1, IBTK, EIF2S1, XBP1, DNAJC15, ARHGAP5, GPR153, TIPARP, SMC3, CMPK1, PNISR, NEDD4L, PRAC1, ANAPC11, ANTKMT, PSMA6, MTMR9, POLR2H, FAT1, AHCY, B4GALNT3, CREB3L1, PLK3, ISOC2, CXCL3, LTAP1, SDF2L1, ANXA4, SLC2A4RG, CYSTM1, SNU13, RPL41, STXBP2, MAGI3, BRI3, SLC75A1, AGPAT2, SEC61B, PXMP2, GTSF1, S100A14, PPIA, ID2, SSR2, NAP1L1, TIPRL, PTP4A2, MT-ND5, GCNT1, RPS11, SACK1A, MRPL41, RPA3, CD74, CDHR2, ANKRD36C, RAMP1, IL1R2, JTB, SLC9A1, SLC4A7, SYT1, RPL39, NCOA7, GTF2A2, QDPR, TMEM9, SRSF7, MCM7, TNFRSF14, TOMM6, BCAP31, UBE2M, COX6C, CLDN18, IER5L, SLC7A8, EID1, DUSP4, HEPACAM2, PPP1R15B, GP2, REXO2, CDX1, ACADVL, EPS8L1, ITGB6, ERBIN, MRPL47, RASEF, IFI16, LDOC1, CST3, SERPINH1, COX19, GRPEL1, AP2M1, DSTN, DCUN1D5, SCPEP1, ATOX1, HINT1, CBX3, PSME2, STAT6, PABPC4, IFITM2, COMT, FBXO2, SELENOS, DEPP1, PSMA3, CRABP2, QSOX1, CALY, PNRC1, COX6A1, MT3, H1-4, SEZ6L2, PLXNB2, REEP6, ATP5PF, YWHAE, NXF1, ALDH1B1, SOCS1, RAC1, TSPO, TKTL1, BTG1, CAV1, TM9SF3, NR0B2, EREG, GADD45B, GRIP2, ACTN1, BBLN, NEDD9, MRPL58, UXT, NUFIP2, ADAM9, CCDC88B, DNTTIP1, MGLL, CLRN3, MT-ATP8, TAF1D, FOXA3, METRN, KLF2, RPL23A, CLDN7, REG3A, SST, LYPD2, DDT, FMO5, UBE2L6, RBM8A, MUC3A, MYH14, PAGE2, LY6D, HSD17B10, BZW1, MCM3, DCXR, H2AC11, RNASEH2C, KPNA2, S100A4, VSIG1, LDLR, ATP5MK, JOSD1, IGSF8, SGSM3, TNC, YWHAZ, UBE2N, HLA-DQA1, RNPEPL1, CLSPN, EZR, PMEPA1, IFI30, TMEM179B, NBEAL2, DNPH1, LAP3, PPM1G, PPP1R14B, MT2A, RAD51C, KIF23, ATP6V0C, SERPINA1, MECOM, MIA, EHF, ANXA2, TFF2, INSM1, ZNF593, LYPD6B, RPL17, KIF5B, TMEM259, LMO4, KCNK6, MT1X, RPL30, LGALS7B, A1BG, CDH17, WASF2, CCT8, SH3BGRL2, NACA, TRAPPC6A, SLC16A7, MCRIP2, RPL29, SCAND1, UBA1, BUB1, TSEN34, RGS16, HDDC2, ALDH2, HMGB1, GBP2, CCL26, NDUFB5, NUCLEOLIN, RNF145, KIF11, MAGED2, TMEM134, YPEL3, TMEM54, CALCA, GALNT12, FDFT1, KIF4A, PRELID1, TUBA1B, KLK6, NPY, TMEM106C, C16orf89, COPRS, BPIFB1, SLC7A5, PRSS3, PSMC4, REG1B, PLAAT2, TMED9, PTBP3, YDJC, RER1, LAGE3, RNF114, LYPLA1, FHL1, EMC6, JUN, LRP10, ATP5F1B, YME1L1, GALE, SRC, DDX18, FUS, PI3, LAMTOR4, SLC20A1, ETNK1, CSRNP2, PSMB8, SMAD5, WASHC1, SLC22A23, DSG2, ERO1A, CTNNAL1, KAZALD1, CD109, UBB, PTGES3, MISP, BACE2, SI, STX16, ST14, KRT18, MPC1, EIF3H, DUSP1, HTATSF1, STOML2, APOBEC2, SYTL2, MXRA8, BUB3, SELENOK, HJURP, H2AC12, MAN1A1, RAB3B, C11orf86, PSMB6, CCDC141, DNAJA1, BNIP5, KRT16, KCNE3, MT1F, TNFRSF6B, POLD4, IRF7, ANXA3, BRCA1, PDCD6, SLC7A10, CRELD2, ABL1, CTTN, EIF3I, RBX1, CASP1, PLK1, NUCB2, MZB1, PTTG1, RPAIN, POLR2J, RPS18, CSNK2A1, PSMD2, PLEC, GPC3, FMOD, COX8A, RPS4Y1, CFAP65, NDUFS6, NAA10, PAIP1, RRAD, ANXA13, TIMM50, LRATD1, SLC25A5, IQGAP2, EIF4A1, MXD1, CCND2, CEACAM6, RFLNA, GPT, ABCE1, PRAP1, HOPX, H4C3, GUCY2C, SSBP1, RPS9, PKP3, TMEM65, TUBA1A, PLPP2, SERINC3, ISCA1, CSAG1, ATP5MF, RBM39, SAMD4B, CACFD1, PTMS, KRT20, GNG10, HEXIM1, S100A10, SPPL2B, CHST5, RPL4, HSPA9, SSR3, HSPH1, VIM, MAP2K3, DKC1, CITED2, TALDO1, PRSS2, MTDH, DGKD, TJP3, SGK1, HM13, DDX60, CKLF, PALM2AKAP2, MYBPC1, IDH2, LYPD8, PKIB, KGD4, PLEKHA7, TIMM13, SEC11C, TAP1, TIMM8B, ASPH, SLC9D1, BAMBI, CAPZA2, CDX2, LAMB3, PYGB, CTSB, CRIP1

Column: 18_2023_4702_MOESM2_ESM.xlsx-Table_S4-Table_S4_Summary_of_DEGs_between_malignant_and_nonmalignant_epithelial_cells
Caption: Supplementary file2 (XLSX 417 KB)
Genes (213): CYP3A5, RPL31, ENO1, SUMO2, SLC5A5, NFKBIA, S100A10, RPS8, ANKRD36C, SNRPE, RPS3, SERPINA1, EPS8L1, RPS29, PTMA, PIGR, TXN, HSP90AB1, NUCLEOLIN, CAV1, RPS4X, RPL35, LGALS3BP, RPL37A, AHNAK2, RPL39, FLNA, MUC5AC, CAV2, PSMA7, KTN1, NME2, MET, VSIG2, ABLIM1, RPL38, IFI27, RASEF, MUCL3, RPL5, RPS16, DCBLD2, RPL36A, RPL24, TFF1, GSN, TNFRSF12A, RPS3A, EIF3K, FCGBP, SYTL2, DNM2, JUN, RPS2, CYP2S1, RNASE1, RPS7, CDKN2A, HLA-A, JCHAIN, RPL30, S100A11, HLA-DRB1, DDX60, TFF3, GLUL, MICALL2, CTSE, TMSB4X, G0S2, PLCG2, NACA, RPL34, RPS18, RPL14, RAN, RPL23A, PGC, TUBB, SLC44A4, TNFRSF6B, SGSM3, DUOX2, RPS24, MUC1, RPL35A, RPL10A, RPL37, ANXA10, NUCKS1, RANBP1, LRATD2, PHLDA1, LSM8, MX2, RPS27, RPS12, SF3B6, PSAPL1, KLF4, RPL10, RPL6, ITGB1, RPL19, PLXNB2, EPCAM, SULT1C2, ASPH, PHGR1, RPL32, TFF2, RPS27A, VILL, STMN1, CA2, RNF213, TENT5A, PCSK1N, VIM, GALNT6, ANXA5, LGALS3, PMEPA1, TATDN1, GKN2, JUNB, AKR1B10, RPS26, ATP2A3, KRT7, CAMK2N1, RPSA, GADD45B, HMGA1, FAM3C, OASL, NAP1L1, B2M, HLA-DRA, BCAS1, MAL2, RPS15A, MLPH, PTGES3, YBX1, DKK1, RPL27, RPL17, RPL23, LYZ, PA2G4, CXCL17, PLAC8, REG1A, CAPN8, LCN2, SAT1, SGK1, AGR2, AHNAK, CLDN3, HSPD1, WFDC2, KLF6, SET, HPGD, PDCD5, CYSTM1, HSP90AA1, ATP5MC2, GAPDH, CTAG2, ERN2, TMSB10, RPL7A, CD74, PSCA, RPL18, NDUFB9, STARD10, MSMB, B4GALNT3, FOSB, RPL13, SPINK1, KLF2, AKAP13, BPIFB1, ELF3, S100A2, ARL14, BIRC3, IER2, APOL1, GOLM1, RPS19, VSIG1, PEG10, SLC9A1, DUSP1, KLK6, LY6D, CLDN18, ABHD2, ALDH3A1, EGR1, MT1G, RPL12, RPL15, ANXA1, GKN1, S100P, RPS21

Column: 18_2023_4702_MOESM2_ESM.xlsx-Table_S5-Table_S5_Summary_of_DEGs_between_malignant_epithelial_cells_from_DGC_and_PDGC
Caption: Supplementary file2 (XLSX 417 KB)
Genes (158): SLC16A3, TFPI, LCN2, AKAP12, HIF1A, IGFBP3, CD59, HSPA1A, ASPH, ID2, FUT8, SYNE2, AHNAK2, RPS18, JUN, DSG2, MSN, CALB2, CAV2, PDCD5, CAV1, LGALS1, MT2A, CLU, CLDN3, NDUFB9, KTN1, NHERF2, ITGA6, KLK8, HMGCS1, TFF3, TES, MYOF, PLAU, DHRS9, GAGE2A, PEG10, JPT1, TSPAN1, IL33R, PRAP1, CCL20, PHGR1, NAP1L1, MT-CYB, URI1, CTAG2, MAP4K4, RPS2, KRT19, CD99, COL17A1, DST, CAPN2, ZFP36, YBX3, MAL2, ADAM9, ACTG1, APLP2, ITGA3, CYP17A1, ALCAM, RAMP1, S100A14, CRIP2, ITGB1, RNF139, SERPINA1, EMP3, NEU1, HSPA1B, S100A10, S100A2, RPL39, PHLDA1, KLK10, COTL1, CLDN4, S100A4, HMGA1, COL6A1, HMGA2, DKK1, HSPA6, GSTM3, LAMC2, CAPZA2, REG4, SAMD12, LGALS4, BZW1, LY6D, G0S2, IGFBP6, LRATD2, TNFRSF12A, GSTP1, CDA, C19orf33, PIGR, ANXA5, FAM3C, H2AZ1, IL32, ARL4C, LAMB3, VTN, HLA-DRB1, CRIP1, RPS29, CST3, PAGE2, FLNA, KLK6, CD63, NUCKS1, MT1E, PCSK1N, METRN, ANXA1, TIMP2, RPS3, CDKN1C, CYP2W1, RRBP1, HMOX1, LAMA3, DCBLD2, SERPINA3, RTN4, HES1, VIM, FDFT1, PLCG2, RPS4Y1, RPS10, FABP1, ITGB4, LSM8, TNFRSF6B, TM4SF1, RPS20, PRSS2, PLIN2, TINAGL1, F3, KLK11, BEX1, GSN, KRT7, TATDN1, FXYD2, PERP, MET, APOE, MED30

Column: 18_2023_4702_MOESM2_ESM.xlsx-Table_S6-Table_S6_filtering_details_of_tumor_differentiation_geneset
Caption: Supplementary file2 (XLSX 417 KB)
Genes (28): MISP, CLDN4, FABP2, TMEM45B, PRAP1, CDHR5, LRATD1, DGAT1, CDH17, GPA33, NDRG1, AGR3, HEPH, FABP1, PHGR1, MYH14, S100A14, KRT20, MUC17, MUC3A, PPP1R1B, TRIM31, CLDN3, TM4SF20, LGALS4, AKR1C3, CDX1, REEP6

Column: 18_2023_4702_MOESM2_ESM.xlsx-Table_S7-Table_S7_Summary_of_DEGs_between_malignant_epithelial_cells_from_immune-rich_and_immune-poor_type_gastric_cancer
Caption: Supplementary file2 (XLSX 417 KB)
Genes (120): PLCG2, ITGA6, DMBT1, KRT20, PPP1R1B, PI3, CCL20, NAP1L1, MT2A, TSPAN8, RPL38, DCBLD2, LRATD2, CDKN2A, ARL4C, HSPA6, APLP2, PRAP1, LGALS1, CYSTM1, WFDC2, TMEM45B, HLA-DRA, EMP3, SEC11C, MUC17, KRT19, TRIM31, HMGA1, BZW1, PLAAT4, DGAT1, DHRS9, ASPH, STARD10, EDN1, PDZK1IP1, FLNA, CD9, AKR1C3, TNFRSF6B, COL6A1, AGR2, HIF1A, FABP1, CLDN3, ITGB1, CCL25, TATDN1, REG4, LYZ, OLFM4, COL17A1, HLA-DRB1, PHLDA1, FABP2, DEFB1, DKK1, CLDN4, SERPINA1, HSP90AA1, SDCBP2, RPL8, PAGE2, AKR1B10, APOE, CA2, PCSK1N, CXCL3, CDHR5, KRT7, PHGR1, PLAU, GPX2, IL32, G0S2, AGR3, BEX1, GSTP1, VIM, SERPINA3, LDHB, NDUFB9, PEG10, CES2, FAM3C, AHNAK2, F3, ANXA5, LGALS4, ALCAM, BST2, S100A14, KRT17, PLA2G2A, KLK6, ITGA3, MAL2, PIGR, CD63, PSMB9, S100A2, AKAP12, CAV2, MISP, REG1A, SPINK1, CAV1, CD74, LGALS3, EEF1D, LY6D, MET, CALB2, LAMB3, RPL37A, ANXA1, TFF1, HLA-B, MUC3A
